Paper: PMC11640977
Gene lists read by software from the paper's tables and supplementary files (Rummagene). Names were converted to human gene symbols, whatever the organism studied; row order is not kept.

Column: healthcare-12-02466.nxml-Table_1-Group
Genes (6): BAG6, C6orf47, CLIC1, GPANK1, MSH5, PRB3
